Paper: PMC6476710
Gene lists read by software from the paper's tables and supplementary files (Rummagene). Names were converted to human gene symbols, whatever the organism studied; row order is not kept.

Column: v1.xml-Table_3-Gene; v1.xml-Table_5-Gene
Genes (5): CEBPB OLIG1 SOX8 SP100 THRA
